Paper: PMC10895674
Gene lists read by software from the paper's tables and supplementary files (Rummagene). Names were converted to human gene symbols, whatever the organism studied; row order is not kept.

Column: jm3c02053.nxml-Table_4-gene_name
Genes (28): ACTB ARF3 ATP5IF1 CLIC1 CTNNB1 EEF1B2 EHD1 GIPC1 HK1 HSP90AA1 HSPA1A HSPA4 HSPA8 HSPB1 HSPE1 HSPH1 LRPAP1 NME1 OCIAD2 OLA1 P4HA2 PSMD14 PSMD3 S100A10 SERPINE1 SERPINH1 TWF1 ZYX

Column: jm3c02053.nxml-Table_5-gene_name
Genes (38): ANXA5 CORO1C CYB5B DDX39A DDX6 EIF3I GNB2 H2AC12 H2AZ1 H2BC11 H2BC12 H3C15 H4C1 HADHB HMGB2 HMGB3 HNRNPA3 ILF3 MCM3 MCM7 NASP NT5E PA2G4 PCBP1 PTGES3 RACK1 RPL26 RPL35 RPS10 RPS6 S100A13 SERPINB6 SRSF7 TAF15 TNS3 TUBB4B TXNDC5 YWHAG
